Paper: PMC8592720
Gene lists read by software from the paper's tables and supplementary files (Rummagene). Names were converted to human gene symbols, whatever the organism studied; row order is not kept.

Column: BMRI2021-2624433.nxml--PanCancer_Progression_Panel
Caption: GeneUnexposed (n = 15)RAD18YWHAZEXO1BAX
Genes (17): BCAS1, BMPR1A, CD2AP, CD46, ECM1, EIF2AK3, FBP1, FGFR4, LRG1, NF1, NR4A1, RBL2, RPS6KB1, SP1, SRPK2, TACSTD2, VASH1
